Paper: PMC4741384
Source: Rummagene, which extracts columns of genes from supplementary tables. Genes are given as human symbols even where the study used another organism, and not in the table's order.

Column: pgen.1005791.s001.docx-1-Gene_name
Caption: interactions (Fig 1B) [18, 19]. For detailed results of the yeast two-hybrid screen see **S1 Fig**  Results of the yeast two-hybrid screen.(DOCX)  Click here for additional data file
Genes (12): COPS5, CSH1, EEF1A1, NPIPB3, PLEKHH1, POLR2E, PSG8, RANBP9, SH3BP2, SH3BP4, TNKS, TNKS2
